Paper: PMC7479453
Gene lists read by software from the paper's tables and supplementary files (Rummagene). Names were converted to human gene symbols, whatever the organism studied; row order is not kept.

Column: 5690915.f1.docx-0-Genes_involved_in_the_panel
Caption: Supplementary Methods: a section about the list of a specific neonatal metabolism disease 175-gene panel (designed by MyGenostics, Beijing, China) for 4 patients in our cohort  Click here for additional data file
Genes (15): ABAT, ASS1, ETFDH, FTCD, GLUL, HMGCL, HSD17B3, MMAB, MMADHC, MPV17, MTHFR, NAGLU, SLC22A5, SOX9, TK2

Column: 5690915.f1.docx-0-Genes_involved_in_the_panel_1
Genes (17): ACADVL, ACAT1, ATP7A, BTD, DLD, ETHE1, FOLR2, MLYCD, OGDH, PCBD1, PNPLA2, SERAC1, SLC2A2, SLC46A1, SLC6A20, SLC6A8, TH

Column: 5690915.f1.docx-0-Genes_involved_in_the_panel_2
Genes (18): AHCY, AR, CBS, CYP17A1, DBH, DHTKD1, ETFB, GCDH, GLUD1, MMAA, OAT, OTC, PSAT1, SGSH, SLC19A1, SLC25A4, SUCLA2, TYMP

Column: 5690915.f1.docx-0-Genes_involved_in_the_panel_3
Genes (18): ABHD5, ACAD8, ALDH4A1, CTH, DBT, ERCC6, FOLR1, G6PD, HLCS, MAOA, MCCC1, NR0B1, OPA3, PNPO, QDPR, SLC25A15, TAT, UROC1

Column: 5690915.f1.docx-0-Genes_involved_in_the_panel_4
Genes (17): ACADM, ARX, ASPA, BCAT2, CPS1, ETFA, GNMT, HSD3B2, KDM6A, LMBRD1, MAT1A, MCEE, MMADHC, PHGDH, SRY, SUCLG1, WT1

Column: 5690915.f1.docx-0-Genes_involved_in_the_panel_5
Genes (15): AASS, ACSF3, ALPL, ATP7B, BCKDHB, CDKL5, ERCC8, GCH1, HADH, HAL, IVD, LAMP2, MOCS2, PCCB, POLG

Column: 5690915.f1.docx-0-Genes_involved_in_the_panel_6
Genes (17): ALDH6A1, AMT, ARG1, CPT2, CYP11B1, DDC, GCSH, GNS, GPHN, HCFC1, IDH2, KMT2D, MTR, NR5A1, PRODH, RRM2B, SLC7A7

Column: 5690915.f1.docx-0-Genes_involved_in_the_panel_7
Genes (16): ACADS, AUH, FAH, FH, GATM, HADHB, HGD, INPP5E, MECP2, MMUT, MOCS1, MVK, PCCA, PTS, SLC36A2, SLC7A9

Column: 5690915.f1.docx-0-Genes_involved_in_the_panel_8
Genes (16): ABCD4, ADK, ALDH7A1, ASL, BCAT1, BCKDHA, CPT1A, CYP21A2, D2HGDH, DGUOK, FBXL4, GLDC, HGSNAT, MTRR, NAGS, SRD5A2

Column: 5690915.f1.docx-0-Genes_involved_in_the_panel_9
Genes (17): ACADSB, DHFR, FOXG1, GALK1, GAMT, GLYCTK, HADHA, HPD, MCCC2, PC, PTPN11, SARDH, SLC2A1, SLC3A1, SLC6A19, SPR, SUOX
